Paper: PMC10140972
Gene lists read by software from the paper's tables and supplementary files (Rummagene). Names were converted to human gene symbols, whatever the organism studied; row order is not kept.

Column: ijms-24-07482.nxml--Marker
Caption: recognized the existence and significance of these fractional cells in PCa using various biomarkers (**Table 1**)  Biomarkers for prostate cancer stem cellsCD44CD133CD117α2β1EpCAMSOX2EZH2CXCR4TRA-1-60CD151OCT-3/4SmoNanogBmi-1TWISTCD24CD166CD49bABCG-2
Genes (10): ALCAM, CD151, CD24, CD44, CXCR4, EZH2, KIT, PROM1, SOX2, TWIST1
